Paper: PMC6601352
Source: Rummagene, which extracts columns of genes from supplementary tables. Genes are given as human symbols even where the study used another organism, and not in the table's order.

Column: fonc-09-00532.nxml--Gene
Caption: DKK3, PRICKLE, WISP, and FZD8, while the second one by EP300, SFRP1, and GRB2 (**Table 4**)  Genes scored in the principal component analysisDKK1WNT6DKK3PRICKLE1WISP1FZD8GRB2CBX3DNMT3BCBX2SFRP1EP300
Genes (12): WNT6 PRICKLE1 DKK3 CCN4 FZD8 DNMT3B GRB2 SFRP1 CBX2 CBX3 DKK1 EP300
